Source: Rummagene, which extracts columns of genes from supplementary tables. Genes are given as human symbols even where the study used another organism, and not in the table's order.

Genes (60): ALDOA ANXA1 ANXA2 APOE ARHGDIA CALR CALU CCT2 CD44 CFL1 CLIC1 CRYAB CTSB EEF1B2 EPHX1 FASN FLNA G3BP1 GAPDH GLO1 GSTO1 GSTP1 H4C1 HNRNPA2B1 HNRNPC HNRNPK HSP90AB1 HSP90B1 HSPA4 HSPB1 HSPD1 IDH1 ITGAV ITGB1 KRT5 LDHA LGALS1 LGALS3 LGALS3BP NAMPT NME1 NPM1 PCNA PEBP1 PFN1 PGK1 PPIA PPP2R1A PRDX1 PRDX2 PRDX4 PRDX6 SDCBP SERPINH1 SOD1 SPTBN1 STIP1 TGFBI VIM WDR1
Column: ijms-20-03789-s001.xlsx-Table_S9-Unnamed_2
Caption: Click here for additional data file

Paper: PMC6695883
